Gene lists read by software from the paper's tables and supplementary files (Rummagene). Names were converted to human gene symbols, whatever the organism studied; row order is not kept.

Genes (12): PLEKHA5, LOC391322, FABP6, SPINK14, SMCO2, MRGPRG, TACC2, GSTT1, SPATA45, PLEKHA2, FLI1, GSDMD
Column: NIHMS541101-supplement-1.pdf-61-Gene
Caption: derives from the lowest sublayer 11.4, and may thus be older than the finger (**Supplementary Information (SI) 1, 2a**

Genes (7): NOTCH3, NAT1, CASP12, HR, PRKCH, SLC4A1, GALT
Column: NIHMS541101-supplement-1.pdf-123-Gene
Caption: derives from the lowest sublayer 11.4, and may thus be older than the finger (**Supplementary Information (SI) 1, 2a**

Genes (22): MSI2, PRKCB, ERCC5, CNTNAP2, CLTCL1, TLN1, SFXN2, WWOX, JAM3, HGS, SH3PXD2A, OBSCN, SMAD5, FAM228A, ERI1, KIF26B, PPIP5K2, PDCD4, GTF3C5, TNFRSF9, ST6GAL2, LMAN1L
Column: NIHMS541101-supplement-1.pdf-124-Gene
Caption: derives from the lowest sublayer 11.4, and may thus be older than the finger (**Supplementary Information (SI) 1, 2a**

Genes (27): SCML4, MUC19, FMO2, GTF3C2, SPPL2B, ECHDC3, MYO7B, CASP12, DIXDC1, SLC6A15, FMNL1, ZFC3H1, ABCD4, TCF15, NLN, PRKDC, GALT, RIBC2, OXGR1, NEMF, KLHL24, ABCC12, NR1H2, BOLL, TPD52L3, BAZ2A, OPRM1
Column: NIHMS541101-supplement-1.pdf-125-RP11-
Caption: derives from the lowest sublayer 11.4, and may thus be older than the finger (**Supplementary Information (SI) 1, 2a**

Genes (27): TEX14, KIRREL3, LASP1, SLC35B4, DIXDC1, GLYATL3, OR5AC2, CNBD1, NCKAP1, SORBS2, CLYBL, TRPC4, THSD7A, SCARF2, DNAH5, RPL28, RHBG, RNF133, TTPA, CREB3L1, OTOF, SLC15A5, ZRANB1, SRPK2, IFNG, PLEKHG6, VWA5A
Column: NIHMS541101-supplement-1.pdf-126-Gene
Caption: derives from the lowest sublayer 11.4, and may thus be older than the finger (**Supplementary Information (SI) 1, 2a**

Genes (27): FIRRM, DTWD1, CCDC158, GRM8, MED10, FREM2, EFCAB13, TIMM10B, SPATA6L, DOCK11, NXF1, FAM185A, SLC5A4, LRRK1, DCHS2, FAAH, OR2AK2, FANCA, SLC6A18, TRIM38, RIN2, IFNE, GLI3, RTTN, OR5M11, HMCN1, ZSWIM1
Column: NIHMS541101-supplement-1.pdf-127-Gene
Caption: derives from the lowest sublayer 11.4, and may thus be older than the finger (**Supplementary Information (SI) 1, 2a**

Genes (34): AMBRA1, PCDH17, PRDM2, PODXL, CKLF-CMTM1, DGKZ, ALKAL1, RB1CC1, HARBI1, OTX1, MAP7, ZNF638, MEGF10, MDK, SLC12A5, CTPS1, ARHGAP1, ATG13, BEAN1, NCOA5, HIVEP2, SNAI2, TK2, SLFNL1, AIG1, CHRM4, GPALPP1, EHBP1, CMTM1, MKLN1, CKLF, ZNF852, NUFIP1, SCMH1
Column: NIHMS541101-supplement-1.pdf-174-ENSG00000248712
Caption: derives from the lowest sublayer 11.4, and may thus be older than the finger (**Supplementary Information (SI) 1, 2a**

Genes (33): MDK, PCDH17, NCOA5, MEGF10, SLFNL1, TK2, PODXL, PRDM2, CTPS1, CKLF, ARHGAP1, CMTM1, SCMH1, ZNF852, OTX1, AMBRA1, AIG1, EHBP1, HIVEP2, MKLN1, DGKZ, RB1CC1, HARBI1, SNAI2, CHRM4, ATG13, GPALPP1, SLC12A5, NUFIP1, ALKAL1, MAP7, BEAN1, ZNF638
Column: NIHMS541101-supplement-1.pdf-174-CCDC153
Caption: derives from the lowest sublayer 11.4, and may thus be older than the finger (**Supplementary Information (SI) 1, 2a**

Genes (8): ANAPC10, TDRD3, PC, ARHGAP1, MCMBP, AMBRA1, HARBI1, MCAM
Column: NIHMS541101-supplement-1.pdf-176-Gene_ID; NIHMS541101-supplement-1.pdf-176-Gene_name
Caption: derives from the lowest sublayer 11.4, and may thus be older than the finger (**Supplementary Information (SI) 1, 2a**

Genes (8): ZNF638, NHERF4, SEC24D, PRDM2, TOP6BL, SLC12A5, RB1CC1, PRKDC
Column: NIHMS541101-supplement-1.pdf-177-Gene
Caption: derives from the lowest sublayer 11.4, and may thus be older than the finger (**Supplementary Information (SI) 1, 2a**

Paper: PMC4031459
